Paper: PMC3832509
Source: Rummagene, which extracts columns of genes from supplementary tables. Genes are given as human symbols even where the study used another organism, and not in the table's order.

Column: pone.0071915.s007.txt--Top
Caption: scoring genes. Gene set enrichment tests of the 250 lowest scoring transcripts (listed in **Table S2**)  Genes corresponding to the 250 top-scoring probes (positive and negative) projected on principal component 4. (TXT)  Click here for additional data file
Genes (235): PSAT1, GALE, NRTN, GCNT2, PPFIA4, CRB3, ZNF839, ARHGEF39, WDR3, ROPN1B, PWWP2B, NECTIN4, NCAPG, CENPN, NME2, CHST12, MUC16, CDCA2, STMN1, PBK, HMCES, TIGD5, MED15, FDCSP, CDCP1, PRKX, HMBS, NDUFB2, CDC25A, ARHGAP11B, FOXM1, PCNA, SPC24, AURKB, CD207, A2ML1, TRIP13, FAM241B, SLC41A3, ABCB9, PPP1R14C, PLCH1, TMEM54, PRR11, H3C14, RTL10, IDO1, KIF20A, HELZ2, TARS2, SIM2, ZNF695, RAB8A, ZNF750, RAB4B, GPSM2, SLC25A19, IGSF9, MMP12, RCOR2, PTPRF, PHF19, KIFC1, PCNT, SLC25A22, TBC1D22B, TTC9C, MOCOS, TOP2A, TBX19, C21orf58, ARHGAP27, TACC3, TPX2, CDCA7, CCL7, MELTF, CCAR2, HSD17B6, ADAR, TAFA3, YJEFN3, KNL1, PCOLCE2, MEAK7, LAS1L, SACK1D, GTF3C5, RACGAP1, FASTKD4, PGAM5, NEBL, IL1RN, LRFN3, BCL2L12, CHAF1B, SRSF10, CDCA4, CEP55, CWC25, BAIAP2L1, C1QL4, APOBEC3B, SLC52A2, MST1R, ARHGAP11A, KEL, KATNAL1, C1QL2, TFAP2A, RASGEF1C, PRKCB, GTSE1, WIPF3, POU4F1, CENPM, TMPRSS3, KIF18B, ELF5, CXCR4, ISG15, KLC3, TCOF1, TICRR, CKS2, CDC45, TTC22, KCNQ4, FXYD3, LAD1, RCCD1, MKI67, MARCO, MEI1, TFCP2L1, VGLL1, UHRF1, JPH1, TFRC, IMPA2, MGAT4B, CRABP1, KIF18A, AURKA, CCT3, ZDHHC5, DRC4, ELF3, RPL34, RANGAP1, SKIC2, OCIAD2, SLC11A1, PLK4, CDCA5, ASF1B, SRD5A1, KHK, QSOX2, GJB3, SMOX, DTNBP1, TMPO, NPLOC4, HMMR, RGR, RBMX, CKAP2L, HACD1, GALK2, UBD, PLAUR, MTFP1, RFC3, SP140, CDKN2A, SEMA4A, PDCD2L, KIF15, CCNB2, ARL9, ADM2, NCAPG2, ODAM, STEAP3, KIR2DL3, REC8, LAMP3, YIF1B, ANKRD16, DHCR7, PSRC1, ZDHHC13, ATP5F1D, SRC, SELENOS, CCNF, EXO1, SACK1H, MB, CSN3, SLX9, NOP16, TMEM201, DSG2, EPG5, ASNS, ATP5MC1, UPB1, EOMES, PPRC1, CDH3, TRIM24, CLK2, PSPH, DDIAS, VAX2, RRM2, PNCK, CA9, DDX11, HPDL, GPM6B, NCAPD3, ROPN1, CDK18, LRRC8D, DPP3, PPP1R1B, ZNF385C, CHUK, KIF23, BEND3, CNKSR3, UBE2C

Column: pone.0071915.s007.txt--Bottom
Genes (216): DNAH2, STEAP4, PLEKHH2, AFF3, TBC1D9, NME5, ASPA, AR, FBLN2, LYVE1, FLRT2, LAMC3, EGFLAM, CACNA2D3, ZNF835, CCDC178, PLA2G2A, GALNT15, GDF15, NOVA1, AGTR1, PSD3, TMEM178A, LRRC17, ZEB1, MFAP4, RFTN2, SPARCL1, IL33R, MAPT, AKAP12, SRPX, CTSG, RELN, ELANE, RBMS3, ACOX2, ECM1, DACT1, PHLDA3, GASK1B, POTEE, ZNF385D, GRIA3, INMT, SMOC2, PTGDS, MLPH, HDC, C7, THRSP, RUNX1T1, RNASE4, MMP2, SCGB2A2, MMP16, ADH1B, METRN, ADAMTS18, EEF1A2, FAM13C, PDE3A, SEMA6B, PRND, RHOJ, BHLHE22, MXRA8, SBSPON, TFF3, PALM, STXBP6, IGF2, LEPR, APOD, SCUBE2, SLIT3, ITIH5, GATA2, GPRC5C, LAMA3, ECM2, PDE1A, PHLDB2, DNALI1, SLC7A8, LAMA2, PLAC9, ADAM33, MSRB3, ADD3, HOXA5, TMEM255B, TFAP2B, CXCL14, MMRN1, CLDN5, ZCCHC24, CLSTN2, SPON1, TAGLN, LONRF2, MYH11, OGN, FSIP2, CD300LG, WNK4, FSIP1, HECTD2, SERPINE1, PTGIS, SH3D19, PPP1R3C, MDGA1, SLC18A2, ABCA6, PDGFD, DCDC1, LPAR1, CLEC3B, SYTL2, AQP7, DHRS9, F2RL2, TAMALIN, CYP4Z1, GFRA1, CILP, AKR1C2, C6, CSRNP3, EMILIN1, SELENOP, RASL11B, PGM5, SERPINA5, THSD4, FBLN1, SFRP2, TIMP4, GLT8D2, OMD, ABCA8, CD200, ADAMTSL1, CLIC6, SLC7A2, EPHA3, RCVRN, PRTG, PLPP1, PEAR1, ARL4A, NOSTRIN, ZKSCAN1, KLHL13, NRXN2, F13A1, FOXA1, RERG, SVEP1, IGDCC3, CEP126, KCNJ3, HOGA1, PTPRT, FOSB, CPA3, CD36, RGS17, HCFC1R1, LIN7A, TP53TG3, ZFHX4, GSTM3, FLRT3, BCAS1, DACH1, REEP1, CYP26A1, CHRDL1, GHR, HTR2A, MEOX2, GPC3, CAPN13, COL6A3, SLC26A3, CPZ, TMEM119, SNCA, RETREG1, CSDC2, STK32B, GRP, IGFBP6, STON2, ABCA9, GEM, SHE, TNXB, ADIPOQ, PRICKLE2, SIDT1, ESR1, GATM, SLIT2, TMTC1, CYP3A5, ABCC9, MMP28, PLIN1, MAN1C1, ZG16B, NR2F1, CIDEC, LOX
